Paper: PMC4539354
Source: Rummagene, which extracts columns of genes from supplementary tables. Genes are given as human symbols even where the study used another organism, and not in the table's order.

Column: 415_2015_7772_MOESM1_ESM.docx-0-Gene
Caption: Supplementary material 1 (DOCX 48 kb)
Genes (116): AAAS AARS2 ABCB7 AFG3L2 AHI1 ANO10 APTX ARL13B ATCAY ATM ATN1 ATP1A2 ATP1A3 ATP7B ATP8A2 ATXN1 ATXN10 ATXN2 ATXN3 ATXN7 BEAN1 CACNA1A CACNB4 CARS1 CARS2 CC2D2A CEP290 COQ2 COQ8A COQ9 CYP27A1 DARS1 DARS2 EARS2 EEF2 EPRS1 FARS2 FARSA FARSB FGF14 FTL FXN GAN GBA1 GBA2 GRM1 HARS1 HARS2 IARS1 IARS2 IFRD1 INPP5E ITPR1 KARS1 KCNA1 KCNC3 KCND3 KCNJ10 LARS1 LARS2 MARS2 MRE11 MTPAP NARS1 NARS2 NOP56 NPHP1 OFD1 PARS2 PDSS1 PDSS2 PDYN PEX7 PHYH PLEKHG4 PPP2R2B PRKCG PRPS1 PRRT2 PSAP RARS1 RARS2 RPGRIP1L RUBCN SACS SARS2 SCN1A SCN8A SETX SIL1 SLC16A2 SLC1A3 SLC2A1 SLC6A19 SPG7 SPTBN2 SYNE1 SYT14 TARS1 TARS2 TBP TDP1 TGM6 TINF2 TMEM216 TMEM67 TTBK2 TTPA VAMP1 VARS1 VARS2 VLDLR WARS1 WARS2 YARS1 YARS2

Column: 415_2015_7772_MOESM1_ESM.docx-3-Gene; 415_2015_7772_MOESM1_ESM.docx-3-ENGS_gene_ID
Caption: Supplementary material 1 (DOCX 48 kb)
Genes (5): ANO10 PLEKHG4 SLC33A1 SPG7 SYNE1
